Paper: PMC10790625
Source: Rummagene, which extracts columns of genes from supplementary tables. Genes are given as human symbols even where the study used another organism, and not in the table's order.

Column: NIHMS1954776-supplement-Data_S1.xlsx-Fig_3b_q-PCR_in_vitro-Unnamed_0; NIHMS1954776-supplement-Data_S1.xlsx-Fig_5b_q-PCR_in_vivo-Unnamed_0
Genes (9): ISL1, HCN4, GAPDH, KCNA5, PITX2, SHOX2, TBX18, HCN1, TBX3
